Paper: PMC9547805 (part 3 of 7)
Source: Rummagene, which extracts columns of genes from supplementary tables. Genes are given as human symbols even where the study used another organism, and not in the table's order.

Column: 401_2022_2497_MOESM6_ESM.xlsx-SST_IN-Unnamed_0
Caption: Suppl. Table 5 Enrichment of region-specific GO terms in control astrocytes (XLSX 596 KB)
Genes (129): FAIM2, VWC2, TERF2IP, STMN1, RPL32, THY1, GPX4, UBB, NSG2, RORA, SLC22A17, RPS25, SOD1, BEX3, GAPDH, EIF4A2, YWHAE, RPS19, TUBA1A, PEX5L, SRP14, ADGRB3, SYNGR1, PGRMC1, KIF1A, CKB, ROBO2, RPS6KA2, ACTB, RPL10, SEC62, ATP1A1, APLP2, RPL13A, HSP90AA1, ATP1B1, BEX1, RPLP2, SPOCK2, LRRC37A3, RPL35A, GAD1, B3GAT2, GDA, RPLP1, SEZ6L2, DDX24, DYNLL1, SOX5, ZNF385D, TIMP2, DYNLL2, PEBP1, TPT1, FTH1, CALM3, KANSL1, NALF1, GDI1, H3-3B, ACTG1, RTN4, CALM1, PSAP, RHBDD2, PGAM1, FGF14, RPS8, PKM, SNAP25, PREPL, INPP4B, TMSB10, ENO2, TMSB4X, UBC, YWHAG, RAB3A, CLU, FTL, ARL17B, COXFA4, PTPRN, SYN1, TSPAN7, USP11, EEF1A1, PTMA, ATP5F1A, LRRTM3, MAP1A, BEX2, HSPA4L, TUBB, PPIA, YWHAH, COX7C, RPL41, RPL15, RPL34, REEP5, HINT1, TUBB2A, TUBB4A, NDRG4, UCHL1, APOO, TSPYL1, STMN2, RAB6B, HSP90AB1, NSF, RPL38, GNAS, BASP1, RPS15, NAPB, RPS23, IDS, CNTNAP5, COX6C, DGKB, APLP1, BEX4, EFNA5, TUBA1B, TMA7, COX4I1, SARAF

Column: 401_2022_2497_MOESM6_ESM.xlsx-VIP_IN-Unnamed_0
Caption: Suppl. Table 5 Enrichment of region-specific GO terms in control astrocytes (XLSX 596 KB)
Genes (329): SET, RPL27A, RPL35, ATP5MK, SRP14, HINT1, MAX, ELOB, CFL1, DSTN, HCN1, PSMA7, DDX24, GAD1, COX4I1, TERF2IP, RPS23, RPS14, RPL4, PGM2L1, NEGR1, SLIRP, ACTG1, TPT1, NACA, TOMM7, RPL18, ENO1, AP2M1, FTL, NDUFB9, RPS8, UCHL1, RTN4, COX5B, ROBO2, CYCS, ATP1B1, COX7A2, CD63, SARAF, ATP6V1G1, TCEAL2, TSPAN7, CKB, ROBO1, PCDH11Y, ANKRD30BL, VDAC3, FGF9, RPL11, RPL13A, NALF1, SEZ6L2, CADM2, RPS18, RGS16, RPL38, CALM3, FAU, KIAA0825, RPS20, RAN, RPS27A, TUBB, PEA15, RPL36, UQCRH, ARL17B, YARS1, PDE7B, RPL19, NLGN1, ENO2, RPS5, HSPA5, SLC25A4, RPS24, TAGLN3, RPL23, PSAP, B4GAT1, CCSER1, DCC, TGOLN2, RPL3, KCTD16, OLFM3, PFDN5, NPM1, GABARAPL2, RPS28, PEBP1, RPL32, MTCH1, STMN3, NCALD, LDHA, PTMA, SERINC1, CDC14B, THSD7A, TMSB4X, MAP1A, SLC22A17, RPL35A, MDH1, UBC, SEPTIN3, SNRPN, RORA, PNMA8A, LDHB, COXFA4, ESRRG, RPL7A, CSMD1, TXNRD1, MORF4L1, SKP1, ATP6V0B, YWHAB, OLFM1, SPCS2, PDE4D, RPL23A, FBN2, TIMP2, PPIA, SULT4A1, CLTC, BSG, SOD1, ARPC3, SEC62, ATP6V1D, SCG2, IL1RAPL2, USP11, ATP5F1E, BAIAP2L1, FAIM2, UQCR10, NRXN3, NDUFS5, EIF1, GOT1, COX6B1, APOO, TIMM23B, ATP5F1A, GPX4, RPS25, ANO4, CHGB, ATP5F1B, RPL8, CUTA, STMN2, MAMDC2, RPS15A, EDF1, PREPL, RPL6, CHRM3, NSF, DYNLRB1, HLA-A, PCSK1N, BEX1, FHIT, RPS19, RPL15, RPLP0, ATP6V1F, EEF1A1, SYT11, YWHAE, DSCAM, CALB2, ZNF385D, RPL30, B2M, ATP5MC2, STMN1, KANSL1, ATP6V0A1, BEX4, PKM, RPL27, DYNLL1, RAB3A, RPL37, RPS15, VDAC1, MAP1B, SNU13, LRRC37A3, ARL6IP5, PINK1, TMEM59L, YWHAH, EID1, RPL29, NCKAP5, SAMD12, HS6ST3, CHN1, MGST3, SELENOW, ATP6AP1, THY1, ATP6V0D1, SLC25A3, ACTB, SCG3, BEX3, HSPA8, TMA7, HACD3, UBB, HSP90AA1, NSG1, TUBA1A, TCEAL4, NDRG4, TUBB2A, HSP90B1, FLOT1, NAA38, CALR, LRRC4C, CES4A, CAMKV, PLD3, RPL34, AARS1, VIP, CHCHD2, BEX2, ITM2C, SYN1, CLU, PLEKHA7, GABARAPL1, RPS27, SLC44A5, RAB11A, FKBP8, RPLP2, TUBA1B, NDFIP1, NSG2, OCIAD1, RHBDD2, RPL14, RAB6B, H3-3B, PRKAR1A, GHITM, RPSA, RPL31, GALNTL6, PGAM1, RPLP1, ATP5IF1, FMN1, CIRBP, ATP1A1, RPS11, TAC3, RPL10A, CLIP3, TPI1, ATP6V1E1, ADGRL3, GAPDH, ATP6V1B2, IL1RAPL1, ATP5PF, SLC25A6, FGF14, PCYOX1, RPL21, OOEP, COX6C, APLP1, RPL5, REEP5, PRDX1, HSP90AB1, YWHAG, COX7C, DDX5, RPL10, RPS16, PDE4B, RPS6, PEG10, SPOCK2, RPS4X, SV2A, RPS7, RPL28, ZEB1, RPL37A, CALM1, TMSB10, ATP5MJ, ATP5MG, SCG5, RPS12, RPS3, ARPP21, FABP5, MAGI2, RPL41, RPL7, EIF4A2, PTGR1, LRPAP1, KIF1A, NAPB, CCNH, RPS9, RPS13, KIAA1217, UQCRB, LMO3

Column: 401_2022_2497_MOESM6_ESM.xlsx-WM_AS-Unnamed_0
Caption: Suppl. Table 5 Enrichment of region-specific GO terms in control astrocytes (XLSX 596 KB)
Genes (31): MT-ND4, MT2A, ACTG1, MT-CO2, MT-ND3, MT-CO1, FLRT2, MT-ND2, PEBP1, TUBA1A, KANSL1, RPS15, MT-ND1, MT-CYB, SLC38A1, MAP1B, TNC, TUBA1B, CADPS, GAPDH, TMSB4X, ACTB, TMSB10, PKM, MT-ND5, CLU, CALM1, MT-ATP6, ARID5B, PMP2, MT-CO3

Column: 401_2022_2497_MOESM11_ESM.xlsx-AS-GRIA1-Unnamed_0
Caption: Suppl. Table 10 Differential gene expression analysis for white matter astrocyte subtypes (XLSX 243 KB)
Genes (636): CACNA2D1, DPY19L3, CEACAM1, DDX59, CPNE8, LRRC7, KLHL26, FABP5, EIF1, TOM1L1, AGAP1, LRRTM3, CCDC186, SLC38A1, CHL1, KCNT2, RFTN2, ELMO1, PROX1, DPYSL5, EEA1, PRCP, TET2, AKAP11, DDX6, KIAA1217, CNTLN, UCK2, HEPN1, SMAGP, CRNKL1, SMTN, INPP5F, ADAMTS1, EDC3, KLF12, CAMKMT, ZNF385D, EPB41L1, COLEC12, PTPN12, SLC4A8, ABCA9, MAGI2, THSD7A, CCS, BTBD3, HMGB2, STX12, ZEB2, CASZ1, PRELID1, FNBP1L, SERPINE2, GALNT13, SPOCK2, ADAM33, GASK1B, RBM4B, TLE2, RAB4A, RFLNA, UST, MATN2, LRCH1, SRSF2, HS6ST3, DGKZ, ETV5, WFDC1, RPS6KA5, DNAH11, CALB1, ADRA1A, PDE5A, NSD3, C18orf32, REEP3, ANAPC11, BLNK, CNTN5, LCA5, PLEKHH2, TRIB2, AKT2, PLEKHA8, GRID2, EMP2, SLC25A17, UNC13C, ZNF536, UBE2A, IPO8, SCN3A, SMCP, RGCC, KIAA1549L, RC3H2, BARHL1, HP1BP3, PTCH2, SPRY1, ANK2, PREX1, ARHGAP31, PIK3R3, TAF7, CEP57, ANKUB1, MTBP, ELP3, LRATD2, CIT, JUP, STAG3, GOLPH3, LMNTD1, NKX2-2, ABCA6, GABARAP, VSTM4, ZDHHC21, APOLD1, TLR1, ZSWIM5, FNDC3A, NDUFS1, HAP1, KCTD12, CARD16, IFI16, PHLDA1, ADAMTSL1, TSPAN11, LYPD1, TIGD7, TCL1B, CKB, MAP3K21, UPP2, MAP4K5, NDUFS8, LPIN2, CDH10, SHISAL2A, CPNE2, NEDD4L, PATJ, ECRG4, IRS1, ATP5F1A, ARF1, SMC3, CYP2J2, GRIK3, MAP2K6, MAP2, EIF2AK3, SLAIN1, LLGL2, AMER2, TUBB2B, ANGPT1, XYLT1, ARIH1, ARHGAP10, POC1B, GPM6B, SMAD9, SIPA1L1, LYRM4, TIMM9, CDK11A, PPM1B, MSRB1, ASPA, MRAP2, ZNF532, USP51, PIK3C2B, C14orf119, COL22A1, CCDC80, ELOVL2, ARHGAP29, PPIB, USP9X, PRUNE2, GRM5, CAPRIN2, MT3, MDK, HAPSTR1, OSTN, CDC42EP4, SMIM35, AMPD1, TNS3, FRMPD4, KCNS3, TRAPPC1, ACVR1C, BLM, LAMA2, MLIP, ITPK1, ETS1, PSMD10, LRMDA, SFPQ, ATOSA, ALDH6A1, DGKE, PCCA, RERE, SEMA6D, WAC, LDLRAD3, HSD11B1, SLC4A1, SEPTIN4, GYG1, AKT3, WASHC4, SPP2, KLHL32, KRT10, ST3GAL6, NBPF19, OMG, ZNF397, SNRNP48, CADM3, MEGF9, BEST3, ARMC8, PTPN13, STX2, MARCKS, LGI4, LGR4, GOLGA7B, PIBF1, YIPF4, COL9A3, ADAM22, ESRRG, MCC, BCAT2, PWWP2A, RFX2, LMBRD1, MMP25, LRRK2, FGFR2, ECM2, TTI2, GMFB, KITLG, GPN3, SNED1, CREB5, TAF9B, TIAM2, LRRC8A, SDK1, NRCAM, GNAI1, SH3BGRL2, GPC6, FAT1, CBR3, NLGN1, DLGAP2, TM9SF4, DGKG, CALN1, KPNB1, C3orf38, DMD, DPYD, PBX3, DSCC1, EIF5, ARHGEF28, C11orf24, H1-10, ANGPTL2, STARD13, PCDH17, PTPRM, GRIA1, TCP11L1, RFTN1, JPH1, SIK2, ZNF704, ARG2, MAML2, AGTR1, CALCRL, CEBPZ, GDF10, LCAT, FSTL5, TMEM108, HIP1, ZIC3, SULT1C4, ATP10B, SND1, ASIC2, PNN, LIN7A, RP2, SRFBP1, CA4, SLC24A3, RPL3, BRAT1, RUNX1, FAT2, GPCPD1, IL16, FOXP2, SMAD2, CREB3L1, DIPK2A, KCNN2, FGF14, ADARB2, PTS, PGM5, DENND4A, RASSF2, CALM1, RABGAP1L, SULF1, PRIM2, PTN, KIF25, TENM1, HBP1, STK32A, INSR, ASCL1, AP3B1, ZNF28, TP53TG5, PDE4D, CACNG4, LAMP5, SNX27, SEC14L1, DUSP4, GLIPR2, NBPF14, ADGRL3, FEZ2, CENPX, FZD3, BAALC, DCC, FAM43A, RNF217, PDLIM3, TUT4, NCKAP5, GRM7, SYT11, RAB14, LRP2BP, TNR, SCD5, THRB, FABP7, CFH, SCAMP1, TTC1, RO60, CRYL1, NEK7, WEE1, KRIT1, EIF3F, PLA2G4C, PRKCA, UNC80, DIAPH2, ATP5F1D, GRINA, RAB3IP, SUSD6, BUB1B, RNF5, BUB3, TUBB2A, KCNJ10, CRELD2, PDZD2, PCSK6, MYOZ3, PRELID3B, ACSBG2, GRIA4, KCNJ16, DISC1, WIPI2, ZNF324, LAMA4, MED4, AZGP1, DHRS4L2, MYO6, ZDHHC14, RUBCNL, GABRG3, SLC67A1, JADE3, MITF, ARPP21, GAS2L3, OXCT1, PRTG, STX6, WNT5A, CLDN12, NR6A1, MTFR1, ERCC4, RAPH1, MTMR4, IRAK3, IL17D, MTERF4, TMPO, IRX2, SLC36A4, NCALD, PDLIM5, POU3F1, GAS7, DLC1, ARF5, SOD1, SRI, SHISA4, FZD10, PIK3C2A, DNAJC18, VSTM2L, SPTSSB, ANKH, COL23A1, FAM174A, ST3GAL5, CNTNAP3B, TMEM243, FBXW7, CACNA1E, CADM4, SERF2, PRPF38A, SPRED2, CHLSN, PARP8, SMIM29, PCDH9, METTL3, ALDH1A1, MCUR1, ATP6V0E2, POLR3F, TEK, TENT5A, PAQR4, PEBP1, SLC10A7, KLHDC8A, TCF12, ADGRB1, LAMTOR1, DCP1B, SKP1, RASSF3, MSX2, ZNF219, SCAF11, PPP2R2B, AKAP9, PCMTD1, PAG1, ABCE1, TMEM62, CLNK, PPP1R3D, ZIC4, SLIT3, CTXND1, PLCL1, KIF21A, TIMP4, ABCA8, RB1, PTPRZ1, NOS1AP, SPRY4, VAT1L, GDAP1L1, HEXIM1, TMEM200C, TBC1D1, FXYD1, JPH4, ZNF830, BPGM, PAX3, ABTB2, WSB1, S1PR1, LRRC8B, PDE6D, GAB1, EXOC2, AGTPBP1, EFCAB13, ATXN7L3B, WSCD1, ABCA5, STXBP3, GABRA4, BNIP3, PTPRD, BTBD7, UNC93B1, RPS6KA3, CCDC34, MTSS1, KANSL1L, COCH, TRMT10B, SPATA9, SCN8A, OSBPL9, NAV1, COL5A1, SELENOM, GSDME, MED31, KREMEN1, RUNX1T1, CNTN4, CTNNB1, OR2H2, LGALSL, EXT1, POLE2, STK17A, TST, ARHGAP20, IAH1, SCG3, ADIPOR2, TRIM44, HNMT, VIT, FAM222A, ITGA9, DTHD1, RGS12, EVA1C, SPOCK3, CFDP1, AFF3, CA1, COQ10B, SHCBP1, TRMT9B, ZNF24, STON1-GTF2A1L, E2F5, SAMD4A, SRSF10, TSC22D4, KATNBL1, DPP6, CSNK1A1, PLCH1, NES, CTNNA3, LRRTM4, SLC4A4, SMAD5, FSHR, GCN1, AKAP6, NCAM2, ILF2, NDUFA5, CASP4, KLHL29, RPS19BP1, MYCBP2, PPP1R1B, ADAMTSL3, USP33, TRIM62, GABRG1, DERL2, ACVR1, SLC20A2, COL8A1, CPNE4, ATP2A2, CXorf38, ASCC1, PDAP1, ABI2, HIBADH, LGALS3, MLANA, GRID1, FHL5, TRABD2B, ZNF749, NDRG2, XXYLT1, NUAK1, MAP3K15, PPP2R2A, NCOR2, NCOA1, ZNF823, LONRF1, DCBLD2, CBR1

Column: 401_2022_2497_MOESM11_ESM.xlsx-AS-DPP10-Unnamed_0
Caption: Suppl. Table 10 Differential gene expression analysis for white matter astrocyte subtypes (XLSX 243 KB)
Genes (91): RUFY3, IGHMBP2, CX3CL1, ALDH7A1, CEP170B, RFX3, MCF2L2, CAMK2A, ANOS1, REEP1, ANO4, AGBL4, CTNND2, LAMA3, SCAPER, G3BP2, SLC4A10, TNIK, KIRREL3, HS3ST3A1, ADGRV1, VOPP1, ZBTB10, PSPC1, ARID1A, PDE9A, SULT4A1, SEMA5A, SLC2A13, CUBN, GABRG2, SV2A, SYP, GRIN2B, EME2, CCK, AFG1L, ENAH, LRIG1, TUBB4A, MLLT11, CDK5R1, SYT1, GRAMD2B, TAFA1, ERICH3, GLUD1, ADGRG7, INPP4B, LSM14A, GNPTAB, KCNN3, FERMT2, KCNC2, ACER3, TPPP, PRTFDC1, NKAIN3, LINGO2, OPCML, LEPR, GPR137B, CDH4, CTNNA2, UMAD1, TMEM132B, STON2, EPHA6, NRGN, ABCC9, AATF, ANKRD27, GAP43, TRMT13, AIG1, YWHAB, ADCYAP1R1, DOP1A, ABHD18, SLC17A7, APLP1, TSPYL4, ENC1, CCT6B, ARNT2, SETBP1, NCAN, MOXD1, NAV3, DPP10, RPAP3

Column: 401_2022_2497_MOESM11_ESM.xlsx-AS-GPC5-Unnamed_0
Caption: Suppl. Table 10 Differential gene expression analysis for white matter astrocyte subtypes (XLSX 243 KB)
Genes (268): FLRT2, OSBPL6, RSRP1, GNA14, TTC19, DENND1A, FNDC3B, RLBP1, PARD3, BAZ2B, LPP, SYT17, STXBP5, LRP1, PSMA1, CDK5RAP2, PEX12, CPEB4, RERG, SMURF2, SFMBT2, ZNF827, UTY, CNTNAP3, ADAMTS10, NT5E, RANBP9, CDK18, EGR4, ZNRF3, GRIA2, FBXO21, TRERF1, GCOM1, MED12L, SLC20A1, ZNF292, CHIC2, HS3ST5, XPR1, RHCG, EPGN, NQO1, SOX5, MNDA, SLC7A11, MERTK, TFRC, DNM3, HGF, TP53AIP1, AKAP10, SLC2A4, STOX1, ZHX2, STXBP6, ZNF804B, WASHC5, TPD52L1, CLIP1, EPHB1, EIF4G3, PDE3B, APCDD1, CHST11, IGFBP7, EP300, MACF1, PTAR1, KBTBD12, POMK, SHC3, SLC1A3, PIP5K1B, R3HCC1L, VEGFA, CACNB2, NFIA, PNPLA8, WNT7B, RALGAPA2, ASPH, MEIS2, MTMR10, PTCHD1, NEXMIF, HHIPL1, REPS1, TBL1X, ATL2, CCDC102A, ZNF680, FAM168A, TOX, SGCD, CA7, LRRC4C, SHROOM3, MTMR1, GRIN2C, MAST4, ENTPD1, CDH2, TARS2, HOPX, C2orf72, SLC39A12, ATP2C1, TNFSF9, CLDN10, PDZRN3, PHF21B, WIF1, SCML1, ZNF346, ADAMTS17, SLC25A48, KLHL8, DIO2, NADK2, CPED1, CCND3, EFR3A, TMEM132C, ATP13A4, ACSS3, PAPLN, FAM110B, MGAM, OLIG1, CHKA, AKAP1, RAB11FIP2, FHIT, JARID2, ARHGAP24, ZNF516, KANSL1, GPM6A, DDX3Y, ZSWIM6, FGF9, PSD3, RIN2, ASAP2, OLIG2, OSBPL1A, MEST, ZBTB38, SLC30A10, ZSCAN31, AKAP12, PI4K2B, DOCK4, PLCB1, CHRNE, SYPL2, PRR5, MT-ND3, NRP1, PTPN9, TBC1D4, SHROOM2, CPE, ARHGAP5, HTRA1, SLCO1C1, GFRA1, STK17B, FOXO3, NEO1, MACROD2, TMEM164, SLC38A3, AFDN, SLC12A7, EEF2K, GPD2, CLCNKA, TCF7L2, PGM2, TMTC2, KCNQ3, BRINP3, KCNMA1, NRXN1, RBFOX2, SF3B1, SLC19A1, CXCL14, SPECC1, LRP1B, NRF1, GUCY2D, BMP7, ZNF676, LGI1, ZNF208, CARMIL1, FCER1A, GJA1, ADRA1B, PAMR1, LSAMP, CADM1, BICC1, SOX7, LYPD6B, CPS1, FAM184A, NDRG1, ZNF251, GPAM, OLFM2, SSX2IP, SLC1A2, STIM2, ABHD2, GPC5, IL6ST, DMGDH, VAV3, BLTP1, CDS1, TGFBR3, TET3, PTPRK, NR2E1, FZD4, NT5DC1, CDC42BPA, ADGRB3, NPAS3, DNAJC15, CELF2, POU5F1B, COL5A3, SH3RF1, ADGRG1, RBMS3, PCBD2, ZFAND3, PDGFC, RORA, ZNF98, SEL1L3, LYN, GPT2, DNAH7, EFNA5, CPEB3, CATSPERQ, ITSN1, NFAT5, DOK5, DNAJC25-GNG10, WLS, NXPE2, RHOBTB3, GYS2, ANKDD1A, ABHD3, NALF1, TNNT1, CADM2, B3GALT1, KCND3, AHCYL2

Column: 401_2022_2497_MOESM11_ESM.xlsx-AS-CCDC129-Unnamed_0
Caption: Suppl. Table 10 Differential gene expression analysis for white matter astrocyte subtypes (XLSX 243 KB)
Genes (191): EDNRA, KMT2B, RNPC3, HSD17B7, RIC3, RPL37, TMEM259, CST3, RALYL, PTPRT, TF, FBN2, SLCO1A2, ENOSF1, TRIM28, RBMS1, SLC6A11, GAREM1, ZKSCAN5, ITPR1, RUNX2, GPR158, COX7C, EPM2AIP1, RPL31, GOLGA8B, SHISA6, SNX29, PLEKHA6, RGS6, TMEM254, SORBS2, RPP14, RASGEF1B, TXNDC15, CENATAC, RPL36AL, ATP5PF, RASD1, RPS27A, RYR3, OTUD4, UQCRB, SAMD5, DRC11, RPL23A, GPR82, PRLHR, SRRT, FKBP5, DACH1, FAN1, SPX, ZMAT4, ID2, RIMS1, MAP3K6, PIK3IP1, GRK3, CIRBP, CACNA1D, NAA25, WNT5B, STUM, RPS12, HPSE2, TTYH1, GABBR2, TXN, RHBDL3, ACAT2, PCDH7, SLC14A2, SIPA1L2, SDC4, ATP5MK, CACNA1B, PLA2R1, GAB2, PLXNA4, POLR2J, RNF24, RPS20, SCN9A, HACL2, EAF2, ANKRD9, INO80D, PARP2, NACA, AQP6, SLC39A11, CPNE5, RPS25, FNDC4, CEBPD, ABLIM3, CELSR1, ENTREP2, SCN1A, AHI1, SSBP2, SSPN, MT1M, GON4L, CRYBG3, MAPK4, RPL23, RPS23, PLXDC2, RPS27, RPAIN, SPDYE2, ACADVL, PDZRN4, ITGAE, CSMD3, EDNRB, RPL38, SLC49A3, IDUA, DENND2B, GHR, RGS7, PYGB, ANKFN1, SFSWAP, POMP, SGK1, NAA50, KALRN, HNRNPF, TESK2, TAFA5, APOO, PLCB4, KCTD8, CFAP298, MGAT4C, ENO1, ZFP36L2, PLPP4, RALGPS1, SEMA3E, BTN2A1, PLK5, PGGHG, BCL2, KANSL3, SLC22A6, ZSWIM7, BCL2L14, RPL11, ERCC6L, GRHL3, AMMECR1, CHD9, MAMDC2, SCN11A, ADGRF5, CTIF, SLC6A9, NDUFB3, TFCP2L1, NPL, RASL12, UBE2E2, KIAA0930, C1QTNF4, TRPM3, PRDM4, PLD2, ARSA, MIS18BP1, COX7B, ITPRID1, AGBL1, RPL32, CCDC198, LSM5, COMMD4, RPS24, LRFN5, OPLAH, TBC1D17, FKBP2, NDUFB9, LHFPL6, RPL30, PCLO, ELL2

Column: 401_2022_2497_MOESM11_ESM.xlsx-AS-CD44-Unnamed_0
Caption: Suppl. Table 10 Differential gene expression analysis for white matter astrocyte subtypes (XLSX 243 KB)
Genes (703): WDFY2, ALKBH5, PER1, DPYSL3, TXLNB, SCN4A, NAPA, OR2A14, NPAS2, SEC24D, PIM1, PLCE1, ACRV1, PTPRE, SORBS1, SBSPON, IER5, IER5L, COLQ, OSBPL11, FOXM1, DEFB123, ITGA2, CHODL, TLE3, GYPC, RFX4, MMRN2, KBTBD11, B3GNT5, SPHK1, CLIC3, PPFIA2, FUT3, MAFF, FAM177B, GBP2, SPSB1, RFX8, FKBPL, WTIP, LDB3, IGF2R, NRXN3, STOML3, AKR1C1, CALCR, DHRS3, PHYHD1, PXYLP1, CD74, DRC1, DYNC1I1, CARS1, HRCT1, MXRA5, SLC39A8, CADPS, ARHGAP40, ATP6V0A1, C8orf34, H2BC18, TANGO2, DPT, FGFR1, SCD, APOD, MYL3, IGFBP4, SLC66A2, MYRF, HK2, ROBO2, SLC26A5, RPP25, ZDHHC15, S1PR3, KSR2, PAX2, GFRA3, ATP9A, IFRD1, ZFP36L1, STIM1, TTN, PPDPFL, SNX31, SOS1, FAHD2B, DGKI, ALS2CL, NPIPB12, ARHGAP22, SH3PXD2B, PTGES3L-AARSD1, SULF2, GLIS3, CCL24, ARHGEF3, C1S, PLA2G4D, SLC7A5, SVIP, GPD1L, CALCA, POTEF, PDE8A, DOCK10, ACTN2, SPTAN1, RTP1, CYP4F2, NEURL1B, OSBPL10, TMEM54, ZFAND5, NFIX, ABI3BP, ST6GALNAC2, CDKN2A, SH3BGR, PLOD3, DPYSL2, SALL4, MGP, FAS, XG, PPP1R15A, RILPL1, PLK3, FRMPD3, CCDC85A, SLC39A5, EGF, MYRIP, SIK1, LPO, SKI, TSHZ3, ANKRD6, PDE4DIP, NNMT, FAT4, MBP, OGFRL1, KAZN, C1orf198, HSH2D, CXCL1, BAIAP2, FBXO2, GOLGA6L4, ARHGDIB, PRKAG2, CYP4F3, PDE1C, MAML3, ADGB, JUN, DAAM1, NPPC, MCUB, CHST3, BCL2L1, PPEF1, HCK, MUC19, S100A10, CLU, ADCY7, NUTM2G, SIGLEC8, COL7A1, RAB11FIP5, FEZ1, MT-ND4, EPHA3, TEX2, COL6A2, FOS, FOXK1, HLA-DRB5, PGR, LURAP1L, BEST4, ANP32A, ST6GAL1, MICAL3, CLCF1, ECE1, ADAM28, SMCO2, DAPK1, STXBP5L, CHRNA9, FAM9B, ERBB2, KLF6, SPARC, CENPW, MARCHF1, HSPB6, ADCY8, PLEKHM1, FCGR3A, GEM, TRDN, HOXD8, SP8, MAPT, SLC25A25, BLVRB, GALNT15, HSPB1, SLC2A3, ARRDC4, SLITRK5, OR10H1, LRAT, ID3, TMIGD2, DNAJC5G, XKR4, PRKX, NFASC, CLIP2, HSPA6, FCGR1A, TMPRSS7, PHLDA3, MGAT5, NIPAL4, RNASEH2B, ITPRIP, JDP2, SORCS1, TRIM60, TNC, ZBTB7C, CDKN1A, DPF3, ADH1B, SLC2A7, SUN1, PLPP2, PSKH2, SLC24A4, RAB1A, ITGB4, HSP90B1, MYLK, ITGA3, PCDHB4, MLXIPL, GPR17, ACAP3, DCLK1, KCNH8, RNASE6, CAPZB, NSMF, FAM162A, SERPINH1, CD53, ENPP6, ALDH3B2, ABCC1, DKK3, UBC, PALM3, EMP1, TPTE, SLCO5A1, NLRP1, TMEM176B, RALGPS2, GAL3ST1, AOPEP, ART3, PRSS57, ACP5, MS4A6A, TNFRSF12A, SAMD11, SFRP2, SLC5A4, PLCG2, SLC39A14, CERS6, EBF3, COL14A1, DEAF1, SATB2, FBXW5, EMILIN1, GNAI2, GPAT2, HELZ2, TTC39C, CDC42EP2, L3MBTL4, PRKCE, PAWR, RNASE4, JUNB, GRIA3, ATF3, OR6N1, RHOBTB1, PRKAR2A, COL1A1, BEST1, CD44, PGAM2, ZFP36, KHDRBS3, TSHZ2, MYL12A, PAX5, ADM, ATP1A1, GATA4, ITGB2, IL13RA1, MYOF, PGF, CYP4F12, ABR, HOXA7, BHLHE40, CAST, PPFIBP1, ADPRH, TLE4, TMEM63A, IFITM2, GRK5, RBP5, PTMA, DEPTOR, IRS2, KCNK2, APLNR, TEKT2, EBF4, STX3, PLCZ1, DPPA2, SOD2, MYADML2, NR4A3, SH2B3, PPP2CB, BMF, PLEKHA2, PRPH, HOXB6, DDIT3, AZIN1, PGM2L1, SNAI1, BCL2L13, HSPE1-MOB4, NR4A2, P3H2, PGK1, C3, CRYAB, GPR78, ADCY2, STAT3, ANXA11, GYG2, PXDN, MAN1C1, LTBP4, NANOGNB, PLEKHA5, MT-CYB, MESP2, SLC38A12, CLCN4, GABRR2, SLC5A11, NOL3, NMRK2, EMX1, CXXC5, SP140, DEPP1, RAB11FIP3, UXS1, MYO7B, CALHM6, CCDC81, FTH1, GPRIN3, VGLL4, PLXNB2, ARSL, FOSL2, GFAP, HEMK1, MEF2D, SLC37A1, SGCG, ANLN, HLX, NOL4L, VCAN, TUBB3, CDHR3, SRPX2, AEBP1, SRGAP2, GGT1, FLNB, FAM131A, MT-ND2, QRICH2, NXNL2, STRA6, ASAH1, GUCY2C, THBS2, GFPT2, TMEM132E, CD9, KL, PFKFB3, NPB, TUBA1A, DDB2, SYTL2, SLAMF8, SEMA3B, CACNA1C, ARHGEF4, EYA4, STXBP1, POTEM, ZBTB16, HSP90AA1, C16orf95, NUDC, KCNH1, VIM, SPDEF, DSCAML1, PRX, ATP6V1B1, SP100, LCN12, YARS1, MYEOV, ULK4, SLC47A2, DUSP15, SIGLEC10, RGMA, C16orf96, WDR54, WFDC8, ADAMTS9, SH3GL1, DUSP1, FAM81B, PADI2, FRMD5, CH25H, NCKAP1L, SLC16A9, EPHB6, ALPK1, IFITM3, MTFP1, SLC9A9, AKR1C2, FBXO32, HOXD3, MAPK13, SRD5A3, CSRNP1, PAOX, SPP1, HDAC10, POU2AF2, NPIPB4, GLP1R, SLPI, TRPC5OS, MKNK2, UGCG, CAPN5, B3GAT2, TMEM163, SEPTIN10, SIGLECL1, CROCC, POLR2F, TBX6, CLDN18, DGKD, PHLDB2, C1QB, RAB20, CDIP1, GRIP1, SPINK8, ACAN, CLDN16, HSP90AB1, CD109, ABCA2, FLG2, DNAJB1, CPEB1, FLNC, SUN3, CHST9, FCMR, P4HA2, ACTA2, MAP7, ITPKB, FAM20C, UNG, JPH2, SLC22A4, CPAMD8, HSPH1, RAB7B, PLCXD3, CHI3L2, CD84, TOB1, ANTXR2, TTC7A, VCAM1, FYB2, BTC, DUOX2, BAG3, HLA-E, EBF2, SEMA3D, B3GALT5, SYTL4, RPL18A, HOXA2, LPAR1, BARD1, C1QTNF8, MAP1B, KCNK18, NPIPB3, HIC2, MT-ATP6, ATRNL1, DAPK3, GSE1, MPP2, RNF19A, SLC15A4, ELN, TAS2R5, PLEKHG3, ACE, KCNA5, MMP1, SH3PXD2A, GTSE1, PXN, FGD2, ANXA1, CD99, CABCOCO1, HTR4, CP, CFAP107, WDR38, MTR, ARSH, PCDHB9, SLC6A8, TPGS2, IL4R, MCCC2, GLIS1, LMNA, HMBOX1, MT-CO2, GADL1, MS4A12, HSPA1B, SH3BGRL3, IP6K3, GABARAPL1, SEPTIN9, LEF1, TENT5B, RNF150, TMEM212, KLF2, STON1, P4HA1, MAN1A1, AGFG2, B3GNT9, APOBR, UTRN, LRRC14, GXYLT2, KSR1, HSPB8, COL6A3, NDEL1, RRAGD, CR2, CD70, SORCS3, GYS1, TRIM65, CD6, C2CD2, GLYATL2, NAA11, TRIM22, WNK4, PPCDC, STK40, ATOH8, CD3G, PLXNA3, PCNX3, MAOB, GRIN3A, SYTL3, PHKA2, SAP30BP, RTN1, MASP1, TPM4, ARSG, TTC16, IL15, PTCHD4, PLP1, ENPP2, NDUFAF6, ACTB, SLC14A1, TMSB10, ADIRF, MYO7A, TGFBR2, BCL6, VWA3B, COL21A1, SCARF2, CLDN14, H2AC19, LRRC63, NR4A1, CERCAM, AHNAK, FTL, SERINC5, ADAMTS12, NDNF, GPIHBP1, ADAM17, TTLL7, WBP1, MYO1E, DUSP23, WNK2, PSAP, PPP1R12B, HOXB2, PTK6, HACD2, GAPDH, PDK3, ABCC4, HLA-DOA, MAP1LC3B2, TMC6, ABCC3, IFFO2, SQSTM1, RAX, ANXA5, MVP, MYO5C, CPA3, RAMP3, SLCO3A1, TMEM200A, ZNF665, GNRHR, RUVBL2, IGFBP5

Column: 401_2022_2497_MOESM12_ESM.xlsx-DEGs_white_matter_SC_AS-Unnamed_0
Caption: Suppl. Table 11 Differential expression of region-specific genes in control oligodendrocytes (XLSX 12 KB)
Genes (18): HK2, HSP90B1, FAM162A, SRPX2, HSPB1, PTCHD4, ALDH1A1, ARHGEF4, TPCN1, DPP6, PADI2, NR4A3, FTL, ARL17B, ADM, PRKAG2, HSP90AA1, HES1

Column: 401_2022_2497_MOESM12_ESM.xlsx-DEGs_whiter_matter_CR_AS-Unnamed_0
Caption: Suppl. Table 11 Differential expression of region-specific genes in control oligodendrocytes (XLSX 12 KB)
Genes (14): ACTG1, MT-CO3, GAPDH, MT-ND1, ACTB, MT-CYB, MT-ND3, TMSB10, MT-CO2, MT-ND4, TMSB4X, TUBA1B, MT-ND2, MT-ATP6

Column: 401_2022_2497_MOESM17_ESM.xlsx-DEGs_trajectory_inference-Unnamed_0
Caption: Suppl. Table 16 Differential gene expression analysis between trajectory endpoints for subcortical white matter oligodendrocytes (XLSX 40 KB)
Genes (485): ATP1B1, PHIP, LRRC7, UGT8, KDM4C, PPFIA2, ACYP2, LSAMP, PPP1R21, PTPN13, MT-ATP6, SEMA4D, MT-ND1, GNAI1, ZNF638, SLC12A2, UBE2E2, MT-ND4, FTH1, TSPAN5, LRP2, DNAJC6, RAD51B, ENOX1, SRPK2, ARID4B, TMEFF2, SLCO1A2, DLG1, SHROOM4, ADGRB3, SLC22A23, ELAPOR2, KLHL4, C10orf90, LPGAT1, CDK18, PRR5L, RDX, SBF2, IGSF11, AK5, FUT8, MBP, GRIA4, TNRC6B, RBPJ, FAM13C, STAG1, ADIPOR2, CTTNBP2, PCGF5, COBL, KANSL1, QKI, UVRAG, AKT3, BBS9, SCAPER, RASGEF1B, CCNH, LAMP2, MYO1E, ZNF536, NCAM1, ANK3, RNF220, UTY, HIBCH, KCNMB4, MT-ND2, AUTS2, MAGI1, SGMS1, SNX29, EIF4G3, DPYSL2, NCKAP5, RAB30, PTMA, GRID2, EDIL3, AMER2, AKAP6, MVB12B, PLD1, STARD13, AGPAT4, ENPP2, CDH20, NCOA7, ELL2, CDKAL1, RERE, SGK1, SRCIN1, NRXN3, CNTNAP4, FOLH1, ITCH, ZFYVE16, CPEB2, ANK2, ZBTB20, SYNJ2, GAB1, SGIP1, GLDN, MYO5A, NCAM2, KIF5C, PDE4B, GPM6B, CLDND1, KIF13B, ITGA2, AGAP1, RPS6KA5, SPAG9, SELENOP, UBR3, PDE1A, GAREM1, SPATA6, NFIA, SPP1, FMNL2, MEIS2, SEMA6A, EXOC6B, ATG4C, TMEM144, TNRC6A, ARID1B, PLEKHH1, CLMN, ZKSCAN1, IQCJ-SCHIP1, ARFGEF3, NFASC, COLGALT2, NEGR1, GRID1, ELF2, ABCA2, ANKRD17, GTF2I, TJP1, WNK1, NKAIN2, RUFY3, FRMD5, CNTNAP2, BPTF, SLC22A15, SCD, KIF1B, OSBPL1A, ANKS1B, LINGO1, RTN4, ANKIB1, SSH2, PHLPP1, CDK19, EPB41L2, FA2H, GNG7, POLR2F, APP, FAF1, LANCL1, TBC1D5, VRK2, PEAK1, TMTC2, RNF144A, MED13L, SPOCK3, MPDZ, RNF13, MICAL3, KCNH8, EPS15, PRKN, MEGF10, MGAT5, MACF1, NALCN, KMT2C, MBD5, PPM1H, DSCAML1, PDE8A, HIPK2, SH3TC2, AGTPBP1, NSMCE2, TNRC6C, JAM3, SH3GL3, ZNF644, CRADD, APBB2, TMEM165, ROBO1, RAPGEF5, FAM13B, PLCL1, FAM171A1, CRYAB, OTUD7A, SASH1, USP47, QTMAN, PRUNE2, DLC1, PSD3, IQGAP1, DMD, CDC14B, PLP1, IMMP2L, TULP4, ARHGAP22, PALM2AKAP2, CREB5, SAMD12, DPYSL5, DNM3, AOPEP, MOB3B, HS3ST5, MAP7, PBX1, ADD3, PRKACB, CYRIB, FHIT, FBXL7, PSEN1, MAPT, EPN2, CAMTA1, MT-CO3, WDPCP, ACTB, LIMCH1, DLG2, RYBP, KLHL32, ANKRD12, ZMYM2, MAG, TRIM2, DOCK1, NF1, ADGRL3, GNAO1, DIP2B, GPRC5B, BAZ2B, DOCK3, EXOC4, ZFAND3, MYO1D, SHTN1, ARAP2, SLC5A11, APLP1, QDPR, BCAS3, GALNT13, KIRREL3, ANO4, MAN2A1, ATRX, PLXDC2, PTPRD, RICTOR, PTK2, ITFG1, SGK3, ABCA8, MON2, SORT1, DPP6, SLC39A11, ALCAM, WDFY3, CAMKMT, RNF130, SLAIN1, FKBP5, SSBP2, KIF6, CNP, MAPRE2, WWOX, PIEZO2, JAKMIP2, NIPBL, ZSWIM6, PXK, ZNF704, MAP4K4, DOCK10, EFHD1, IL1RAPL1, RETREG1, ST18, NECAB1, RALGAPA1, RFTN2, BBX, NEO1, DICER1, MAGI2, ZDHHC14, SLC26A3, CERCAM, UBE4B, LRRC1, PICALM, LCOR, TCF12, SPOCK1, KAT2B, CLASP1, FRMD4B, PDE1C, ELMO1, RAP1GDS1, MT-CO1, SECISBP2L, DOCK4, PTBP2, ZCCHC7, PPP1R9A, RBFOX1, CTNNA3, MOBP, BACH2, DTNA, SPTBN1, CACNA2D1, TNKS, ATP8A1, CTNND2, MAP4K5, ARHGAP21, SH3D19, MTUS1, GOLGA4, TTLL7, TF, MBNL2, TRPS1, GPHN, PTPRK, BTBD9, ADAM10, TLE4, DDX17, ANKRD44, ZNF652, BCAS1, WSB1, PCSK6, DPYD, PRKCA, CLASP2, DOCK9, TBC1D12, DAAM2, BCL2, PKP4, ACER3, NLGN1, LIFR, POGZ, FAM107B, NPAS3, CADM2, NT5DC1, NAV2, PIP4K2A, LPAR1, GNAQ, VPS13C, SLC44A1, FAR1, HIP1, FRYL, ATXN1, LDB3, ATP10B, STK39, USP34, NCOA1, ERBB4, MBNL1, DTNB, RTN3, KCTD8, PHYHIPL, KDM6A, HHIP, FOXP1, NLK, DIP2C, PLPPR1, PHACTR1, PLAAT3, LRP1B, USP32, CDC42BPA, HSP90AA1, SIK3, SLCO3A1, GSN, PHLDB1, PDE4D, PEX5L, FTO, MACROD2, ARB2A, TANC2, PHACTR3, ZEB2, PPP1R12B, SOBP, ZNF609, CNTN2, ASH1L, ERBIN, ZDHHC20, LRRTM4, USP54, BIRC6, RABGAP1L, CCNY, PPP2R2B, SLC25A13, SCD5, PCDH9, MAP1B, SESTD1, CADM1, SLC24A2, SLC9A9, MKLN1, DST, CCDC88A, ANLN, N4BP2L2, TUBA1A, FTL, MAPK10, SDCCAG8, LIPA, GAB2, KMT2E, FNBP1, FGFR2, DOCK5, UNC5C, NAALADL2, COL4A5, TCF4, CEP170, DPH6, MARCHF1, JMJD1C, MT-CO2, HECW2, CNDP1, SEPTIN7, GRM3, KIF13A, ABCA6, RASGRF2, ST6GALNAC3, MYO6, NTM

Column: 401_2022_2497_MOESM9_ESM.xlsx-DEGs_cerebellum_vs_cerebrum-genes
Caption: Suppl. Table 8 Enrichment of region-specific GO terms in MS astrocytes (XLSX 103 KB)
Genes (16): LRP4, CDK18, USP39, GRIA4, NRG3, LRRC7, LINGO1, DPP10, ZFHX4, OLIG1, SGCZ, MEIS2, RRBP1, EIF1, RPS2, GSN

Column: 401_2022_2497_MOESM9_ESM.xlsx-DEGs_spinal_cord_vs_cerebellum-genes
Caption: Suppl. Table 8 Enrichment of region-specific GO terms in MS astrocytes (XLSX 103 KB)
Genes (267): INF2, AHI1, VGLL4, CACNA1B, NAV2, PTP4A2, SNX24, CSRP1, QSOX1, OLIG1, PIR, CNDP1, MYLIP, USP33, HHIP, EDIL3, PAQR6, DNM2, TMEFF2, RHOB, RAB30, BAIAP2L2, TMEM131L, AKAP11, ARID2, CADM1, DUSP16, KIFAP3, DLG1, ROBO1, TMC6, FRMD5, CHD1, SIPA1L1, SUN2, SGSM1, ANKIB1, LRMDA, YAF2, PADI2, ZHX2, FIGN, PHLPP1, MARCHF1, PDK4, MTERF1, FGD4, ANO4, DPP10, NFIA, RBM41, CPM, MAN1A2, MMD2, ARHGAP26, FBXW4, TRAK1, KCNK12, AKAP6, GNA14, SLC12A2, SEPTIN7, KDM3A, QDPR, TMEM163, PPM1H, EYA4, PARD3, PALM2AKAP2, FGF1, TMEM259, COL16A1, UNC5B, ANKRD44, PDE10A, TAGLN, SDK2, CEP290, RASSF4, SNAP25, MOB3B, AGPAT4, KLF12, LAMA2, PPEF1, TIMP2, PFDN2, INSYN2B, ALCAM, SEPTIN4, PIBF1, TUBB2B, CERS4, PCSK6, ARID5B, TLN2, CLTCL1, LDB3, COL18A1, ELOVL7, PSME4, GALNT15, LENG8, NAIP, STPG2, SYNJ2, KCNH8, CCDC122, AUTS2, PDE1C, MAPRE2, DPP6, DHCR24, MAX, LGR5, PBX3, PI4KA, FAXDC2, PTBP2, KRIT1, SH3TC2, TIAM1, NSUN6, KCNMA1, SLC38A2, PRKCE, RFTN2, TRIM9, SYPL1, CDC42BPA, VRK2, WWP1, ARPP21, CLMN, SEMA4D, RBFOX1, NDE1, PTPRK, SVIL, PLXND1, RFC1, HIP1, ERBIN, ELMO1, MAML3, PHYHIPL, PTPRJ, DNAH14, FBXO32, FRMD4B, HAPLN2, SGCD, RNF220, RASGRF1, PTPN12, LPAR1, PLXDC2, LUC7L3, FGF14, PCDH10, TRIM2, TMEM184B, FUT9, TMTC2, ATE1, CALN1, CA2, CREB5, MAGEC3, GRM3, DYSF, FMNL2, KIRREL3, DENND2A, IQCB1, SYT1, RHOBTB1, ADD3, KCNAB1, IL1RAPL1, TCF12, SLC25A29, L3MBTL4, ITSN2, TNIK, TAF15, ABCA8, CAMK2D, PTPRD, STARD13, MPHOSPH8, SOBP, RALYL, LRRC8B, GAS2, OPALIN, DOCK4, TTLL7, ROR1, CDK18, LRRTM3, CCSER1, AFF3, PHKA2, PRP4K, ZNF565, CTNND2, CDH19, IVNS1ABP, MFAP3L, RAP1GDS1, ST18, ACSBG1, PTMA, BACH1, DTX4, LGALS3BP, PCDH9, SDK1, PPP2R3A, FLRT2, ZNF365, DNM3, RGL1, YWHAQ, CASTOR2, SLC4A8, CADM2, PRUNE2, KIF5B, CCDC88A, MACROD2, NRG3, MPPED2, LIMK2, LUZP2, FAT4, RPS6KA2, NCKAP5, RASAL2, ERBB4, SHTN1, FA2H, RAB3IP, GRIA4, CLSTN2, SKAP2, ANK3, ATR, ABCA9, PNISR, ATP6V0A1, SPOCK3, CCP110, NLGN1, TUBA1A, SCCPDH, CDYL, ERC2, ARSI, CCSER2, CCNH, PARD3B, P2RX7, MAP4K5, ARAP2, SLC22A15
